Paper: PMC12549635
Gene lists read by software from the paper's tables and supplementary files (Rummagene). Names were converted to human gene symbols, whatever the organism studied; row order is not kept.

Column: fimmu-16-1666600.nxml-Table_1-Study_results
Genes (10): ARPC1B CARD11 CARMIL2 DOCK8 IKZF1 IL6ST NCKAP1L PGM3 PLCG2 SPINK5
